Paper: PMC5171841 (part 1 of 2)
Source: Rummagene, which extracts columns of genes from supplementary tables. Genes are given as human symbols even where the study used another organism, and not in the table's order.

Column: ncomms13666-s3.xlsx-metabolically_regulated_peaks-Unnamed_7
Caption: Supplementary Data 2Complete list of all metabolically regulated genomic regions in each cancer type
Genes (2091): PCDHGB3, CARMIL1, PLK1, MKI67, CYTH1, SMIM23, SYNJ2, SLC4A11, DPYSL4, EIF5, APOBEC3C, VGLL3, MTX2, OR10J1, SERPINB1, PLAAT4, MVP, MYO1G, SLC16A5, ALOX5, BUB3, MS4A2, ID4, HES5, GALNT17, SHKBP1, TMPRSS12, APOBEC3G, HSPB2, ZNF541, RBFOX1, OLFML3, NWD1, A3GALT2, ADRA2C, IRAK3, MFAP2, VSTM2A, HYLS1, NR1D1, OR6K3, ITGA6, LSM4, COBL, ODF4, ZNF496, FURIN, OR6K2, EYA4, TCF20, PDGFA, SPRING1, CHI3L1, WNT5B, ADIRF, FAAH, APCDD1L, NRN1, PRDM14, CBX5, TIE1, FAM171A2, NUCLEOLIN, KDM4B, GPR75, CELF4, KLK1, ALDH4A1, LRRN3, DGKZ, CTTN, IKZF4, RCC2, FOXP4, SMIM17, TMEM184A, NEUROG2, PIK3CD, DCTN1, CD81, TPD52, AHCY, FOXD2, CALML6, FOXC1, HRCT1, KLK4, PHOX2B, ZSWIM9, TNR, SHROOM3, CYP2R1, IFITM10, SORBS2, DUSP4, CLU, LCE3E, NDE1, FOXE1, ATP2B4, CAVIN3, C1QTNF8, SIM1, CUX2, WNT7B, APC, PENK, ELFN1, KCTD5, OR51I2, SLC1A4, SCARB1, MYOZ3, ZNF503, BLOC1S4, FIBIN, JCAD, EN2, ILDR2, ADAMTS17, SSBP3, SOX2, ARHGEF38, POU4F1, PTPN18, EPS8L2, INTS1, OR4C12, KLHL31, OR52N5, LIFR, SBK1, DUS1L, SESN1, PDE4DIP, PLA2G3, ACTG1, HIC1, PCSK6, CPN1, EFCAB8, CDK18, RSPH6A, DMTN, RETNLB, IRX1, MZT2A, FGFR1, SMURF2, ZKSCAN4, MEF2A, KLK2, EYA2, KRT17, POLR1G, GRB7, ATF6B, ECE1, FOXF1, ANKDD1A, CYFIP1, NDST1, C19orf33, CERK, LEP, SCN7A, SORCS3, CASP8, TRANK1, ESR1, FAM174B, LDHD, SERPINI2, SLC7A4, ZBTB40, DAB2IP, SNURF, MTCL2, GSC, SKOR1, LRRC17, HOXD1, EGR3, TRIM51, PSG3, IRF2BP1, FERD3L, B3GAT1, STARD13, HOXA2, ABAT, CLDN5, LIMD1, DEFB118, GLOD4, LAMP5, ALDH1L1, CAPZA3, OSM, OR10A3, MMP3, ETS2, HPD, TP53INP1, SSBP4, TMED1, COL8A2, CUX1, ENTPD8, ZNF565, SVIL, NR2F2, CCDC154, XAF1, EVX1, BTBD6, REC8, DLX6, NRG1, ZNF732, BCL11B, ACKR1, UBASH3A, THSD7B, PLCG2, CAPN8, CASZ1, VAX1, CYP26C1, JAG2, TSPAN14, GTF2IRD1, DLGAP2, PAH, SP3, MUC20, OGDHL, TSPOAP1, CD59, UNCX, RASGEF1A, KHK, PDLIM1, NTN1, ABCA4, ZNF296, HOXB9, RASIP1, ITPRIP, TTC32, STK24, DYNC1I1, APOBEC3F, MYCL, GATA6, THAP4, PON3, DMRT2, LILRB5, PRDM2, CLDN14, NDUFB7, TACC2, BCAT1, FAM53A, SLC36A4, EXTL3, SYT17, ZNF808, PKDCC, TP53I11, TWIST1, SCG5, IFITM3, ITPKA, DHRS4L2, NXN, STAT3, PDE4D, GFRA3, TMEM35B, PDSS1, NOCT, PKN1, CLDN8, CNGA3, PROZ, CHSY1, HOXD4, PKD1, YWHAZ, MAPK8IP2, SULT2B1, BCAR1, MYBPC1, POLR3E, ZSCAN12, CRACR2A, SYCP2L, FBXL14, DNAJC6, DGKA, OR4X1, ASAH2, ATP1A2, PRKAG2, TBX3, RNPS1, FOXB2, PLEKHH3, MYH9, CPAP, GAD1, DMAP1, HPSE2, TAFA3, GRHL2, TSPAN1, RGS10, HMBOX1, HLF, AKR1B1, SAC3D1, UGT3A2, GATM, GALNT2, ST8SIA3, NKX2-6, CANT1, DGLUCY, EHD4, PI15, SYCP1, SLC50A1, KALRN, RREB1, KLHDC7A, TMEM132C, PPARA, SNED1, RAPSN, SOX21, BHMT2, FAIM2, SLC47A2, CSF3R, CPT1B, KCNN4, MMP14, CMIP, SERP2, ACSL6, SLC19A3, OR1A2, STX2, ZSCAN23, HHIPL1, ALDH3B2, TGFA, AQP1, LDB3, CDH26, ST6GALNAC2, SHISA2, SIX3, POU4F3, SALL2, NFATC2, LASP1, TMEM33, AURKC, RBFOX3, DYSF, NECTIN4, SNRPA1, EHF, XKR6, NOTCH1, OR52B2, PRDM1, SPTBN5, PLA2G2C, PLD3, CTNND1, LSG1, PLXDC1, RBPMS, NCOR2, SAMD11, SLC2A14, LCE1C, ACTRT3, SRCIN1, ROPN1L, KRTAP10-2, ACTA1, SLC2A3, HOXC11, SGSH, VGLL4, ZNF184, LHX2, LRRN4CL, CCRL2, LARP1, F10, CELF3, HEYL, IFNL2, PKNOX2, GRM4, HCLS1, RAMP1, HLA-A, ECT2L, CDH4, NEUROD1, ASB13, TAGLN2, C10orf90, H4C4, PRKAB2, TUBA3E, CPLX1, CASP14, SEC14L5, EDRF1, FRMD1, NKX2-5, OOSP2, KATNAL1, IRF2BP2, SGIP1, H4C6, SPRR4, KCNK3, ANKRD11, GPRC5C, CREB3L1, FAM120A, CCDC40, CCDC12, SCGB1A1, PRRT1, LCE1B, APP, ADTRP, ZNF23, RHOD, TRABD2B, CSF3, DERA, SCNN1G, UBA7, FOXB1, RPS6KA4, LCE3D, SH3TC1, CALML3, LYZL1, ZIC2, FEZF2, FEV, HPF1, CLDN15, SLC44A4, WT1, HINFP, LHX1, F2RL2, ZNF680, PTPRR, BIN3, PALM, OPA3, PPP2R2C, SCARF2, AOX1, DOK3, H1-7, OTULIN, EIF4A2, ABCC1, TDRP, GPX2, ATP13A5, TRAP1, TFAP2E, ZNF385D, ZFP42, ACTB, PHB2, DTX1, HACD2, HOXB4, TUBGCP3, PPIAL4G, BRD2, SLC34A2, PGLYRP4, NUP210, NKX2-1, MGARP, DEPDC1B, BHLHE23, ADIG, PITRM1, TECTA, IGDCC3, LAMA2, SPRR2G, LVRN, MYF5, CTNND2, ADSS2, LTK, CHAD, GGACT, CDC50A, S100A7, FOXQ1, CAMKK2, CCL11, PLXNB2, PAPOLA, RPS21, PDE6G, PTP4A3, S100A8, CNMD, SIK1, TRIM27, CADM3, HECA, C11orf58, ZNF655, RPTOR, PEX10, ACTL8, ARPC1A, TBC1D24, TSPYL6, CLEC14A, CDC42EP4, ZNF438, CIT, CD1C, TNK1, CACNB2, SIX2, PRSS16, CEACAM4, NKX1-1, SH3TC2, ARHGEF16, TMEM40, GLYCTK, FRMPD2, TNFAIP2, RBM19, EMX2, C1QL1, PNMA1, FCGBP, SLC45A1, HLX, PPFIBP2, ACY3, POR, TMEM209, CLEC12B, MAMDC2, SLC22A12, ALPK1, PLA2G12B, RRN3, ADARB2, DES, PAX2, BOLA3, PGLS, DNASE2, GRIP1, RGL3, TMEM225, PAX6, AFAP1, PAPOLB, POPDC2, LMX1A, WFDC5, ZFAND2A, CROCC, KIAA0513, SERPINA12, NPHS2, ARRB1, VSX2, OR10A5, FOXA1, ABT1, SHANK2, ZNF248, OR6B2, PTPN6, CCL1, MAB21L1, LTF, MIDEAS, IGF2, XRN2, SLC17A7, KLK3, ATG101, LAMA3, POLG, NOTUM, SENP8, NKX3-2, NKX6-1, ARL8B, MYO18A, CD5, SLC51A, PIPOX, COL14A1, SLC17A8, MAFB, EPCAM, NFIB, IGF1R, DLX5, GFRA2, RPS6KA2, SLC10A2, SPRR1B, KRT38, AGRN, GRK6, MYORG, C10orf105, MGMT, MED31, TNFSF13B, GADD45B, ARHGAP40, CTBP2, FOXN1, SCLT1, FOS, GAL, PRR5, SETBP1, NOL3, SUPT3H, WNT4, COL20A1, HAPLN3, ST8SIA5, BRK1, KREMEN1, KRT18, MRGPRG, COL1A1, FGA, INF2, MT1H, TAL1, GPR37L1, OR1D5, MAP1LC3B2, H2BC13, PLEKHN1, LCE6A, ID2, ACP5, PNLIPRP1, GNA11, ARID5A, MMP23B, ODC1, SLC15A3, GRHL3, IRAG1, ITPK1, PCTP, OXGR1, PRDM8, CACNA1A, CYP1B1, NKX6-3, HDAC4, TOPBP1, PARM1, TPM4, INSRR, NEDD9, KCNG2, CECR2, CD7, TRPV4, PAQR3, KRT8, EXOC1, IMPA1, NTNG1, SOX14, HOXD3, POU3F1, CACNA2D3, TBC1D16, ADCY4, CD1B, STAP2, PRDM11, GXYLT2, ZBTB47, CX3CL1, PLEKHG7, VRTN, CNTN1, TRH, LANCL2, ANXA8L1, BMP8A, CHCHD2, TBX1, TEAD3, TBC1D2B, PCDHGA6, SMAD3, GATD3, PHETA1, CBX4, LINGO3, BTG4, GRIN2D, SCCPDH, DEFB115, OR6K6, PAMR1, CEACAM16, SDS, ZNF777, LCE1F, TBX20, SLC38A8, IRAK1BP1, DGAT1, RPH3AL, C1orf210, CREB5, NRP1, TEK, GBX2, DIP2C, MYL7, TFAP2A, PHYKPL, ESRP2, SPICE1, KIRREL1, GRID1, TMEM174, CDHR2, ASGR1, FANCC, NHLH2, FRMD6, RB1, SAXO4, CCL5, FCHO1, HIF3A, PPL, TMEM242, DRC1, ACP4, ADGRA1, SLA2, SPATA18, ZFHX3, BARX2, POMC, SPATS2L, MAGEL2, THAP12, LHX9, EBF3, ACTG2, TACC1, PLCB2, OR2AG1, KCNJ15, FLRT1, OBP2B, ANGPT2, SOX9, PLXNC1, C1QL4, SOD3, SOX7, HOXB5, CDX2, STK3, ZNF366, EHD1, DEFB121, LMNB1, ADAP1, DNMT3A, RFPL4B, PSG8, ALOX15, ZNF274, ADGRG1, NRIP2, GPR142, PRMT8, HOXB1, TMED3, ZIC5, GRAP2, PLEC, LEFTY2, INAFM1, AARS2, XRCC3, CCND1, DNAJC15, DPP6, GSE1, TBX4, ACSS3, SYNGR2, NOTCH4, CASKIN2, ZNF75A, COL23A1, TMTC1, AGPAT4, EPCIP, INPP5B, IL11RA, LIMS1, INSL5, GNA12, KMT2C, TRIP6, RAB32, SH2D3A, ACSM3, TFDP1, GRIN2A, KRT7, P2RX5, ADAMTS9, MLC1, SEC31B, PLA2G5, GAS2, PRIM2, MYH4, CSDC2, STAT5A, SPSB1, SPARC, DLX1, ADGRE3, CD34, GPR150, SLC6A11, BAIAP2, ZNF253, STAB2, SLC9D1, SCD5, PAPLN, CHRM1, DYNLT1, CYP46A1, GSX2, ANKMY1, CNKSR1, BST2, SMTN, SLC22A6, CIDEC, C16orf54, ZNF385A, OR2C3, ESRRG, EGLN2, ALPK2, SALL3, CCNG2, RAPGEF2, CCDC167, FZD7, KLF16, NTPCR, SPC24, MYO16, CXXC5, GDI2, CDKN1C, UBE3C, TMEM213, RTKN, SELENOP, ZNF423, SLC9A1, ASTL, ACP3, SLC16A4, GCM2, SLTM, LAPTM5, PIK3R1, WWOX, CABLES2, IL17C, GNG4, FNDC1, CPLX2, TGIF1, LAG3, HSPA12A, HOXC13, USP6, BCAS1, FGFBP3, MDFI, MYH14, VAX2, PCDHGA12, NKX6-2, CLDN22, ACBD5, VWF, TBX10, TUBG2, TCF24, NOX4, SMAD7, OPLAH, RANBP17, AKAP1, NBPF11, NNAT, PPP1R3C, ACOT7, RDH10, TAGAP, MBD3L1, SLC25A34, NDRG2, ARHGDIA, BCL9L, SEMA3D, OR4A16, DHX58, PTP4A2, SEZ6, ZC3H12D, BANP, OR5D16, TSPAN17, RUNX3, EML6, PAX1, LTC4S, KLF14, ABHD11, POTED, RIPK4, SPATA32, TGFBI, CERS3, SEC61G, SBNO2, MFAP4, CEP120, CDIPT, LMO1, ZBTB10, KMT5B, LGALS2, ZNF599, VILL, DNAH5, SNX29, TTC39A, PCDHGA10, HOXB13, BARX1, CMTM2, TPK1, RBM38, FBXL22, PCDHGA4, SYNGR1, COXFA4, CD40, PROM1, NFAM1, RAI1, GSG1L, PDLIM7, COL16A1, CHIA, FOXL1, FAXDC2, XXYLT1, OR10V1, DEGS1, WDR81, ZNF556, KIFC3, HTR6, JAKMIP1, CLIP3, CLDN10, MRPL39, GPSM3, TAAR6, CBX6, PMVK, AJAP1, CCL8, DUSP6, CCDC88C, SSR3, NALCN, ASB2, STAB1, TLX1, TUBA3D, PARP15, ITM2C, DNAJB6, GPR149, THBS2, RARRES2, FMN1, HEBP2, TEX261, MED28, COMMD7, HIF1A, ACOX2, RPLP1, INHBB, SDK1, SLC22A8, SOX1, NFIA, CD86, SLCO4A1, CRTAC1, MYBPHL, MRPS22, PCDHGC4, TMEM161B, RCOR2, MIB1, SUMO1, RPL13A, TBCA, CES1, CSTA, SLC13A3, ZNF778, TAPT1, KRT4, MLPH, USP29, DUOXA2, TUBB6, GREM2, SOSTDC1, RPS17, MICALL2, PIRT, ARHGAP27, SHH, CMKLR1, CYP27A1, WNK4, RNF208, SAFB2, PITX1, TRPV6, GIPC2, TLR3, LBX2, ARHGAP8, KPRP, PRL, PLXNB1, ASCL1, GLI2, ONECUT2, TSHZ3, OR4F6, CAPZB, TBC1D26, CHMP4C, MS4A8, PLPP1, IL17RE, GCNT2, RHBG, CDH23, GAL3ST2, DOCK2, TBX2, CAMTA1, TMEM106A, PIP5K1C, GSTM1, GOLGA6C, TRIM66, SIM2, TTLL8, POU3F3, MAP3K11, CHST4, DUSP1, WFDC2, MRFAP1, MAP3K5, SENP6, TTC28, SPMAP2, EGFR, ANP32A, IZUMO1, GALNT6, ITGAE, NFKBIL1, MCF2L, CLXN, TTLL10, CD93, SIGLEC15, PLEKHG3, IMPA2, VPS8, ZNF613, ADORA2B, TXLNB, HGFAC, KLK13, CHCHD10, PFKP, ZNF233, NUP50, DHRS3, LRRK1, OSBPL5, SMO, LMNA, TMEM247, MARCO, POTEM, CPXM1, ZNF154, OTX2, AATF, BUD13, BHMT, ANO1, CCL13, SRC, BID, TEX19, MAG, PRSS58, POU2AF1, SLC45A4, OCSTAMP, LMO7, AUH, INSIG1, TPPP3, COL4A2, FAM162B, COL8A1, LARGE2, ZNF624, CCN4, POLG2, HNF4A, ARL9, SFMBT2, MRPS23, DDR2, RLF, SHISA6, ADAD2, R3HDML, ARPP21, SIX1, OR5AS1, SP6, LRFN3, WNT9B, EXPH5, TRMT61A, TMC3, SPRY4, BHLHE22, ERAL1, SFSWAP, MAP3K2, SULT2A1, ADNP2, OR52E8, LHX6, IRX5, BNC1, CLIC6, ING1, FAS, MINPP1, SMIM24, ZNF490, IGFBP4, CNPY3, CD82, FILIP1L, ADA2, PAX9, OR13A1, SLC52A3, FOXG1, ACSBG2, PCDHGA9, COL2A1, ZNF30, ANXA9, B3GNT3, ASPG, IFFO2, CLDN4, SPRR2A, GIMAP5, ACTRT2, AKAP19, OLFML1, MAFF, FIGN, SMAD6, PXDNL, USP20, CCN1, RIPOR2, PGLYRP1, CHL1, NR5A2, LRRC32, OR6X1, EPHX3, AAGAB, AKR7A3, TRIM45, EDAR, CDH5, MARK2, PKP2, SPRED3, PCDHGB6, STEAP4, ANKRD44, SHOX2, RAB17, AHRR, DAW1, PDLIM4, FOXD4L1, SOX4, SERPINB9, CPSF4L, OR5A1, IRX4, CD5L, LAYN, SEMA6C, XYLT1, BOD1, ZNF573, PATL2, GNL3, PARP8, SLC25A18, MAPK10, ITGB1, MTMR7, C1orf87, PCDHB15, SERPINF1, LCE2A, RP1L1, NEURL1, INPP5J, MRPL36, A1BG, MYT1L, PROKR2, ZP4, EPHA2, FABP3, CDO1, ALOX12, UCN, EPS8L1, MARVELD2, ANKRD30B, EPHB3, GLMP, ATP5MJ, ADGRL4, RASAL3, KHDC1, PRG4, PRR15, IER3, CTU1, KLF15, SP8, IL17D, HORMAD2, ZFP64, ADAM28, SEMA6A, ST18, ANKRD7, HFE, OR10AD1, DRGX, CD101, IL20RA, NRP2, JPH3, SSC4D, CBY2, TPCN2, POU4F2, OR5P3, ARK2C, NGFR, HDAC7, PROP1, JAZF1, GRM5, COX20, MEIS2, DUOX1, GAP43, FUBP3, RPP40, MGAT4D, TAF4, ALDH8A1, GSTM5, TMEM45B, MUC5B, KDR, HSD17B7, GPR3, AMDHD1, IRX3, FCMR, SLC51B, SLC30A9, ADCY3, NEURL1B, MGAT5B, ACTN1, SRSF3, OR6Y1, SKAP2, ZAP70, TSPAN4, RASAL1, TBX15, CRYBB3, OPALIN, OSBPL7, PLXNA1, TAF1B, MCIDAS, GPX7, ALX4, POU5F1, CTSK, DEFB123, SLC12A4, SKA2, KCNQ3, IL17B, RNASE1, CLEC11A, LRRN4, AMPD2, CPXM2, SUN3, DCLK1, EIF2B2, DCLK3, ZDHHC20, TRIM61, SPRR2D, TEX29, SLC14A1, FLRT2, CHRM5, GPAT4, TPTE2, DHCR7, ENTPD6, SLC2A5, GRIK5, ARC, STK32C, SCAND3, RARB, RTN4RL1, FOXD1, AGR3, VWA5B1, ACTR2, TOR4A, USP32, ZSCAN25, EFS, CCDC141, EOGT, CPA6, LRP1, TMEM119, NKX2-3, NAALAD2, TAC4, SMYD2, MICAL3, CIZ1, DMRTA2, PPIAL4C, MAP1A, OR5W2, ZNF141, ZNF660, CD46, TTYH2, MRPL33, PXDN, SH3GL1, MYO7A, KDM2B, CD74, ZNF678, KIF22, MT1A, CARD18, JAK1, DNHD1, OLIG3, CDC5L, TRPM8, HTR1B, OR10D3, UXS1, ZNF750, ZNF217, SOCS3, BRD9, TEX35, FOXK1, NAT2, LGI1, TBL2, DCAF15, OR51B5, SP9, KCNA6, LCE1A, PRSS8, HOXA3, HES1, RUFY3, USP54, PTPRF, VAPA, GTSF1L, ZDHHC14, ARHGEF4, SOX6, PWP1, SLC17A3, TLX3, ST8SIA2, SLC38A4, TSN, SKI, AMT, S100A7A, MAMSTR, FCRL2, SNAI2, IPPK, OR10C1, GATA4, ENPP2, KCNH2, CRTC1, TOMM20, CPEB2, TRIM7, PRSS3, ACAP3, OR10S1, ELN, CRISP2, PSD2, GYG1, ZFP36L1, SYNGAP1, HAO2, PPIAL4A, FASN, SPTBN4, HBE1, FCGR1A, PGLYRP3, HMSD, LTBP4, SPATA25, PGS1, CAMK2A, SLC43A2, NCK2, HMGCLL1, REXO1, KCNAB3, CLDN11, MYOF, CFTR, OR6S1, TRAF3, KLHL21, IFNL3, SNAP47, BARHL1, PLXND1, BAIAP2L2, RNF34, C2CD2, BBOX1, SRGAP3, CDH20, THBS4, BLID, PTPRN2, PLAG1, PCDHGB4, CD200, TNFSF4, CALM1, FAM124B, ARHGEF17, GATB, APAF1, BRF2, LFNG, ZNF544, ZAR1, LCE1D, RAB25, DSP, IRF8, A1CF, ZSWIM4, ADGRB2, PDE2A, LYN, SLC25A37, DISP3, TCN1, TSC22D4, SLC66A1, H4C9, INO80D, MMP17, DCDC2C, ZNF730, LMX1B, PON1, CR1, PHF19, OR51B2, FHL2, ATP11A, GNAS, GLI4, NR1H3, APOBEC2, ALX1, LAT, CA5A, APCS, B3GNT8, TMEM132D, DAPL1, HPDL, SH3BP5, TAGLN, MYOM2, LBX1, PRAP1, CNEP1R1, ADORA3, RFX4, PKLR, TNFRSF1A, EMILIN1, TXN, OR4A15, TACSTD2, SFRP2, HTRA3, ZBTB35, ATP5MC2, MON2, FOXD3, RTN4R, FGG, GPX6, DRAXIN, BRD1, MEF2D, SNX10, ARHGEF15, WTIP, TMEM100, IFITM1, WNT3, MITF, DLEC1, CLEC18A, GGT7, DPF1, SORBS3, TCFL5, FKBP9, CYTH4, IBTK, ACSM1, AGAP1, OMA1, MYO15A, RP1, PF4, CACNA2D4, SCUBE3, CA3, FOXI1, FEZF1, CALM2, CEBPD, S1PR5, TBR1, SCOC, PEX14, PRICKLE2, NR2F1, CWH43, MXRA7, RHCG, CEP295NL, IQSEC1, ABCB1, FOXJ1, JPH2, PAX7, NOX3, S1PR4, R3HCC1, SKOR2, DUSP2, NOVA1, GPR68, PFKFB3, CCDC8, FGD2, DNAJB2, DDO, HCN4, HIKESHI, CBLN1, CCDC90B, ZNF165, MED13L, OR5D18, GDF6, UQCRFS1, ZKSCAN1, RAB19, TRIQK, CCNI2, KANK2, GMDS, KAZALD1, PTGR3, MCM3, FCRL1, ONECUT1, ATP10A, PIAS1, MT1E, SCHIP1, ADAMTS16, MEGF6, NUFIP1, MBP, CADM1, HOXC4, OR10G8, POLR1A, GMPR, SCN3B, TINAGL1, DUSP29, PPP1R18, KMT2E, CHN2, ARID3A, TRAK1, OR6A2, ST6GALNAC5, CENPM, MTSS2, UBE2H, KNCN, YBEY, SLC6A19, GRIK2, SLC5A10, VSNL1, PLK2, PBX1, P2RX1, GFI1, ZNF92, TUBB2B, OR1F1, FABP1, KBTBD13, MINK1, SRL, TMEM62, SMOC2, FCRL3, CHD7, ABR, TIMM22, TRPM4, TMEM132B, ZFAND3, ST6GALNAC1, IMP4, CYBA, TLE3, SLC22A15, ARHGEF25, C1QTNF6, RASGEF1C, CYP1A2, OR10A2, MSX1, DMBT1, ENAH, TRIM40, PLPP7, LRRC55, OXCT2, DLGAP3, DLL1, APOL1, PIP4P2, MYOC, FBXO31, MEIS1, SAMD9, RAX2, TACR2, LGALS3BP, TMEM17, PRDM13, PRAME, SMIM21, SLC22A7, COMTD1, EVA1B, ENTREP2, TREM1, LPA, CITED4, UBE2E1, LRFN1, NDN, UCN3, LIMK1, FAM53B, TTYH3, ZNF716, MIMS1, ZNF322, TNFSF11, MFSD2B, OTX1, PNPLA1, SDCBP2, IFFO1, LRRC4, FGFR3, ASXL2, KCNS1, NFKBIA, SIGIRR, ATAD2B, CCR7, ACOT11, TP53I13, SSTR5, PIEZO2, PRSS55, SYCE3, ANKRD2, ZNF311, SP4, IL27, ABTB2, EBF1, NCOA5, GPR146, ERCC2, DLX2, ACADS, ZMYM1, GP5, EVX2, ATPAF2, PPIF, GATA3, KCNK12, CHMP6, DPM2, MUC16, CNDP2, SRP14, CEL, TMPRSS5, IRS2, SGCD, CPED1, ABCC9, LRMDA, UBAC2, NLRP10, OR1A1, PCDHGB7, QRSL1, PTN, DYNLT4, SMIM19, CD1E, PAX3, TRPM1, GP1BB, UBL4B, TSNARE1, MRGPRF, ABCG8, RBM17, PMEPA1, JAKMIP3, KCNE3, C1QTNF1, TFAP2B, TBCC, COL7A1, SCGB2A2, TMEM239, PDLIM3, NSUN2, ZNF608, PPFIA3, ANGPTL2, RAB3C, HOXA13, SAXO6, IVL, TNS1, PRSS50, IRF5, MYOZ2, PCDHGA5, LCE2B, PLAAT5, FBXO17, TRIB1, HOXC5, PCDHGC5, SYBU, KCTD19, OR4D2, WFS1, ANKDD1B, STIM2, TOB1, AHDC1, PYHIN1, IDI1, PSMA8, ZNF467, CNTNAP1, ZNF577, HSH2D, EBF2, KIF5C, LIPC, BCLAF1, OSR2, DDIT4, CLYBL, CISH, TMC5, GDF7, ZMIZ1, THSD4, WDR49, SLAMF6, SULT1C4, BARHL2, PCDHGA11, CAPN1, RPS10, ZHX2, TRIP10, WDR4, PSPC1, HAAO, METAP2, WFDC6, GLIPR1L1, TINAG, HDHD5, HSPB1, PDXK, ADGRD1, DLX4, PLEKHA4, C1QTNF12, ZNF679, CEACAM21, COLEC11, CDCP1, AMZ1, NIPA1, ALX3, ZNF862, GJC2, DMBX1, HPCAL4, POLR1H, DLG2, TOX2, HKDC1, PLA2G4B, ELF5, LPCAT1, MRM1, OSR1, UACA, SH3RF3, RPL3, FADD, TP73, DBNDD1, MT1G, TMEM161A, NR4A2, IGF2BP3, DCANP1, BCL7A, ZNF597, HHEX, PTCRA, HAND2, CCM2, CSNK1G2, NSG1, EPHA10, PCDHGA7, OR10J5, CYTH2, MAF, FXYD4, SHQ1, DLC1, FOXL2, HRH1, PLAT, GPER1, ARL11, LAMB3, OR52A5, CDC42EP2, CACNG3, PCDHGA8, USP31, OR8B12, GNG7, GSTM2, KLHL3, GPR148, CAPG, NPSR1, GJD3, IL16, MNX1, NLRP6, FOSL2, TPRA1, LY86, ITGB1BP1, SH2B2, NOS3, SLC2A12, DMRT3, PTCHD3, OR4E2, UNC5A, PRKCZ, OR2F2, SSTR3, CCDC181, TFAP2C, EVI5L, NSD1, SLC17A9, USP17L29, CATSPERZ, VAV1, GUCY2D, LRP5, DICER1, CCL7, GABRB3, C1QTNF9, API5, ZBP1, OR10K2, GDF1, NR2E1, PDK2, RBP5, SPON2, ARHGEF10L, SARAF, TFF1, SYNPO, PIGC, MEOX1, FOXO6, ABI1, CCDC89, FOXD4, RRAGC, DEFB131A, DDI1, PDGFRB, COL5A2, NHERF2, SERTAD2, SMARCD2, FXYD3, SLC45A3, DACT2

Column: ncomms13666-s3.xlsx-metabolically_regulated_peaks-Unnamed_14
Caption: Supplementary Data 2Complete list of all metabolically regulated genomic regions in each cancer type
Genes (344): MFAP3L, MYLK4, TOLLIP, SGK2, LUC7L3, WDR4, CABLES2, PRSS8, IGF1R, ACOX2, TNFRSF1A, GNG7, NTM, DPPA2, APOH, ZEB1, SHKBP1, PLB1, RAP1GAP2, CLDN4, PRSS36, NANOS2, PPP1R1B, RETREG1, SEC61G, CADM1, RBP2, TBC1D16, OR2B11, NWD1, UCN3, MINPP1, BHLHE23, EGR4, NR1H3, ODC1, TMCC3, TMC6, MTMR11, SOSTDC1, TMED6, HKDC1, SPIRE2, FZD10, CLDN9, NCK2, SMTN, CDH13, BCL11B, ANXA9, ZMIZ1, GRK6, PTPN6, EYA2, ZNF599, IRF2BP2, SP3, SRP14, NGF, SRC, PLA2G12B, IL6ST, PRDM8, GNA12, PEX10, PSD4, JAM3, RELT, AGPAT3, ETV7, CEP85, STMND1, TNFAIP2, PDGFA, AMZ1, ADGRG1, PAQR3, LGALS3BP, AGR2, TH, DUSP4, APPL2, ABLIM1, NTSR2, KLF14, FREM2, MTG2, PCK1, SLC16A7, C1orf87, A1CF, UNCX, PIPOX, CDH17, AXIN2, CCL14, MTCL2, FSHR, ABI3, HNF4A, CDH11, INPP5J, ANXA4, AOAH, DEFB121, TEX29, SLN, LIMK1, ID1, IDO2, BIN2, KIAA0513, ANKS4B, CCM2, RUBCN, ACKR3, GZMB, RNF113B, ARHGEF19, DYNC1I1, SECTM1, BMPR1B, PKIG, TCIM, PMEPA1, WFDC6, CARD11, HS3ST1, IMP4, NDST4, WNK4, SLC51B, NPTX2, GRB7, TSHZ2, CDK5RAP3, VSTM2A, MT1B, GZMM, MYC, SIRT6, CEL, KCNJ5, LRMDA, SPMIP7, DEDD2, VGLL4, TSPAN4, ZAP70, TMEM184A, ATP9A, DHRS13, CREB5, WIZ, DDC, HAND1, TRARG1, LYN, LGALS4, C1R, PTPRR, SYNJ2, SYNC, IL32, ZPBP, CKMT2, RNF182, RAI14, DEF6, ITGB4, GALNT5, OPCML, CRLF3, HEYL, NIPAL4, UXS1, ATPSCKMT, SH3GL2, HPS4, OC90, CYLD, PRR15, PPP1R14D, PARN, BPIFA3, MAP1LC3B2, RPTOR, VCAM1, NGFR, RARA, KCNJ1, APP, PTPRO, DCN, SUN1, PHACTR1, ASPDH, ESRRB, HOXB3, TSNARE1, CRTAC1, COL4A2, GADD45B, ENO4, MICALL2, ELFN1, CRYAB, SLC39A4, HOXA3, FOXI1, TTN, C2, NGEF, SEMA6B, LMO7, IRX5, C1QTNF8, CLDN15, CDHR2, PITRM1, ZNF414, FSCN1, CCND1, RNF19A, SLCO2B1, RHEB, ASB4, FBLN2, KRT20, TMEM106B, MYO1G, MUC13, FABP1, ISL2, NKPD1, ITPRIP, QTMAN, ABAT, NR2F6, MUC6, IFITM3, SOX9, PDSS1, LHPP, ZFHX3, PTPRCAP, EIF2A, NMRK2, TMEM26, GSTP1, FOXD2, CDC34, HBG1, GUCY2C, ZFAND3, PANX2, HUNK, FOXP2, ADAM32, FIGNL1, ADGRB3, SPMAP2, CPN1, CPEB4, CLEC2L, HRCT1, DCDC2, TPO, CDH23, TMEM121, PCDH15, SERPINA6, PPIF, HCN2, MISP, GINS2, IRF2BP1, POLR2E, FGF23, ARMC1, SYPL2, PGAM2, TMOD1, CDH15, ZBTB46, FADD, ZBTB38, C19orf33, GYG1, RPP40, TTYH3, R3HDML, HNRNPD, CACNA1H, ADAP1, SLC44A2, ADRA2C, EPB41L1, ABCC2, ZNF853, BRD1, TINAG, SNTG2, ELANE, FCGBP, DENND1C, TFAP2E, LIPC, SLC12A5, NRROS, INHBB, ELN, RGPD3, SLC30A10, SHH, GSC, MYO7A, ARHGAP27, VIL1, KCNQ2, SLC25A10, MAP7, ID2, SEC14L1, SPN, AMPD1, MAFK, ELF3, LY6G6D, TRIM2, GJA3, GTF2IRD1, IGDCC3, FOXA2, GOLGA8S, PI15, ENGASE, MEP1A, MAP3K2, EHD1, NOS2, DNM2, ARHGEF17, RBM20

Column: ncomms13666-s3.xlsx-metabolically_regulated_peaks-Unnamed_28
Caption: Supplementary Data 2Complete list of all metabolically regulated genomic regions in each cancer type
Genes (130): MT1G, MAL, CTTN, TELO2, CCN1, ALDH3A1, HOXB4, PAQR5, TRAK1, LRRK1, PDE4DIP, PLPP1, SAC3D1, KIRREL1, NR2E1, PEX14, TMPRSS3, TRIO, DEGS1, MEF2D, PAPLN, NDST1, SIK1, VASP, FGF1, OSR2, LRRFIP1, PCSK6, SOX9, GGT7, CASZ1, SLC41A3, PDGFB, ATAD2B, COL4A2, ITGB1, IRF2BP1, SH2B3, YKT6, CREB3L3, MZF1, QRSL1, MIMS1, TMEM213, HOXC4, FZD4, EYA2, RPP40, KCTD18, KRT7, RGS3, CPPED1, SMAD3, ATXN2, NEK6, KRT8, PNPLA1, PCDHGA8, GCNT2, SLC6A12, MISP, SPARC, COL4A1, IRF5, BRPF1, SMYD2, COL23A1, EMX2, CASKIN2, CCDC12, ACVRL1, SRP14, SOX11, LRRC17, VASH2, IRF2BPL, IGFBP7, NSD1, SPRY4, FLRT1, TOMM20, PIGC, WWOX, DPM2, TMEM204, PCDHGA12, ERGIC1, RRN3, GSE1, LGALS2, CHST15, MYT1L, COL1A2, GNAI2, NPIPB11, KNOP1, EMX1, LHX1, RAB25, TDRP, UPF1, ESYT2, TP73, VKORC1L1, PKDCC, DICER1, ACTR3C, AFF3, BARX2, FOXK1, PALLD, DHRS3, ECE1, SEC14L1, NARS2, TEX29, GABRR1, CHAD, RHBDD2, SSH1, NCOR2, CROCC, GLI2, OAT, SH2B2, TRAP1, MICALL2, HIC1, NPY, ESRRG

Column: ncomms13666-s3.xlsx-metabolically_regulated_peaks-Unnamed_35
Caption: Supplementary Data 2Complete list of all metabolically regulated genomic regions in each cancer type
Genes (124): SLIT2, USP25, SNTG2, LRAT, SLC16A7, LMX1A, TNC, DNAJB6, FLRT2, SOX6, PTPRN2, CAMK1G, ALB, FEZF2, ABCB5, TOX2, ALKAL2, HS6ST1, HLA-F, HGF, LDLRAD4, MITF, BHLHE23, TNIP3, EGFLAM, OR9A4, SPON2, OR5K2, SPSB1, NFYB, CLDN17, MTX2, PTPRG, ST3GAL4, FAM3D, NPSR1, SYT13, CCDC3, FERMT1, TTN, DLL1, PELI2, TSPAN18, LPIN1, MED10, GPR65, FAT1, HSD11B1, FIGNL1, PID1, RBM33, HLA-DQA2, GIMAP5, NOCT, KIRREL1, MYLK4, ROR1, TRIB2, MAF, JAM3, CCM2, IL7, GSDMC, AOAH, FOXA2, OR6T1, PTP4A3, KCNJ1, CTAGE1, TSHZ2, RCN1, ARPP21, SLC22A2, ADAMTS15, GRM8, POLR3E, BMP10, DNASE1L2, TPO, CAVIN2, GRB10, DUSP22, PDZRN4, COL4A1, PDE4B, CCL26, FOXF2, PML, GRAMD2B, MGAM, RGMA, GRM7, GIMAP4, COL18A1, TNP1, SHH, CREB5, TMEM229A, SEMA6D, LCE1B, ERMARD, SV2B, GRM5, FAM20C, HINT1, OR9G4, ADARB2, PDE1C, GIMAP7, PCDH8, PSMB1, KCNE4, PRKAG2, TESPA1, PYHIN1, CLXN, PLXNA4, SGPP1, LUM, DHRS13, LCE4A, MYT1L, BTG4, KCND3

Column: ncomms13666-s3.xlsx-metabolically_regulated_peaks-Unnamed_49
Caption: Supplementary Data 2Complete list of all metabolically regulated genomic regions in each cancer type
Genes (1131): BCL9, SERTAD2, DEFB135, SUGCT, SIM1, GYPB, BRD1, CHCHD2, OR1C1, ZNF716, MC2R, EXOC2, NBPF15, CLDN23, SCGB1D2, GRB7, SIRPA, SCN3B, TRPV6, LCE4A, PENK, MS4A6A, THBS2, LRRC3B, CCM2, PRSS1, KRT2, BTNL2, SPATC1, SH3BP4, FYRD1, CYRIA, NLRP5, GRM7, DNAH9, PKNOX2, TEKT4, ZNF423, LILRB5, SLC52A3, SYNE3, KCNG1, HHLA2, OR9G4, APOB, OR10P1, TMEM121, TFAP2E, MEF2C, LMO1, TCHHL1, PSKH2, MEF2A, SEC23IP, AMZ1, PTPRH, GSTP1, SLC25A21, LCE1F, KNDC1, HRH1, DUSP26, GOLGA8S, MLN, FADD, SPRR4, KRTAP19-3, ARRDC2, BLID, TNFAIP2, CREB5, TAFA5, LCE5A, FAM120A, STAMBPL1, DUSP29, SPRR2E, CACNA1E, OR10G8, OR8B8, HLA-DOA, CMKLR1, NRXN2, NLRP10, CLEC6A, TMEM18, DEFB123, CACNA1A, EVI2A, PHACTR4, LIPH, MKI67, UCK2, KRTAP13-2, ZBTB7B, ACER1, MYOM2, SLCO4A1, HS3ST3B1, ZNF479, OOSP2, SLC16A7, ACKR1, OC90, ZNF648, PATE3, SLC22A12, DEFA4, OR2G6, KRTAP11-1, EEPD1, TMEM52, CARD11, SIGLEC8, NR2F2, BUD13, PRND, SEZ6, OR5P3, PANK4, S100A12, CNTNAP4, DACT1, RBM48, PFKP, ADGRD1, EPHA8, SNTG1, ZP4, HS3ST2, CORO2B, DEFB105B, CD7, CLN8, AMER3, S100A2, ZNF536, PTPRN2, HEPACAM, DEFB134, CCL23, LCE1E, NTRK3, SDK2, CDC42BPG, BMPR1B, LYSMD4, ALG10, TMEM132B, GH1, NPR3, RDH10, RNFT1, FPR1, TP53TG3B, NOTCH4, RAI1, PNLIP, NFASC, CST2, OR52H1, OR2G3, OR6K6, PGLYRP4, RNF112, KRTAP5-10, SCHIP1, OR8D1, LCE3D, SOFU1, GALR1, SPRR2B, PYHIN1, AQP1, FANK1, VSTM2A, TEF, TUB, DUSP10, SALL3, CCL16, SMAD3, DGUOK, TMEM132C, ALOX12B, MS4A13, NKD2, GRIN2A, GZMM, CACNA1B, LINGO1, FSHR, NKX6-3, IFNL3, TTC39A, TYRP1, TEX29, NFYB, C10orf105, OR6B2, OR2H1, DEFB118, TRPC7, ALDH4A1, CD1C, JAZF1, CNGA4, GPR142, MPPED1, BMP10, CYP2W1, SLC39A12, DEFB121, CCDC90B, SYNPO2L, POLR1A, SLC6A19, CLDN17, RGL3, PRIMA1, RIN2, OR1D5, TRIM51, TMEM184A, DEFB136, GIP, LBX1, CDH2, MARCO, PAXIP1, WSCD1, CCN4, NPS, ADAMTS17, PLA2G2A, LRRC4C, MRPL23, DISP3, ZNF679, KCNK18, CABP5, FOXK1, TTC14, OR51L1, CD5L, AGPAT4, ZNF831, SLC6A12, TRAPPC11, ZNF280A, CST8, TMEM225, FOXF1, FIGNL1, CDH4, DSP, ARGLU1, MTSS2, RBM19, FCGR3B, CHMP4C, SEMG2, SNTG2, PRAMEF1, KPRP, CCL7, OR10C1, OR51T1, TMEM200A, B3GAT1, GAS1, PEX10, SH3TC1, CAMK1D, DEFB128, C1QTNF6, PXDN, LILRA4, IRS2, NSG1, PPP1R1A, NCOR2, RGPD1, OR5D16, FCRL2, CLC, MARVELD3, GLRX3, FCRL3, HS6ST1, DEFB129, ARID1B, SLC24A4, KDM2B, SERPINA4, OR4Q3, SPRR1A, SIX1, QTMAN, FSCN2, KRTAP8-1, OR2T8, MYH2, CTNND1, RARA, NR1H4, ECHDC2, TNFRSF25, OPCML, RGR, KRT82, CD33, OR11H1, GPSM3, GP2, DNAJB6, SLC18A1, PACRG, PEAR1, ITIH5, ZNF385D, OR6B3, SMLR1, LACRT, TBC1D3C, KATNAL1, MGAT5B, PANX3, CYP11B1, CAPSL, SPRR3, DCD, PIK3R6, AMPH, TAS2R40, SPRR2G, LRRFIP1, PPDPFL, CD59, KCNG2, ODC1, SHISA6, C1QTNF8, DEDD2, VAMP3, CHRNA7, NOTO, YKT6, STX2, AP1M2, ZFAND2A, KDM8, MAG, FAM170A, GRIN2B, HRNR, DRGX, OR51A2, DCHS2, DEFA1, BCL11B, PEG3, AGBL1, TIGAR, LRTM1, DLGAP4, OLFM1, LTBP1, MIPOL1, PREX1, SPRR1B, GRHL2, TP53I11, IRF4, FRMD1, OR14I1, NPHP4, OR10H2, FCRL5, SPRR2A, IFFO1, TECTA, FSHB, OR6K3, PHB2, KIAA1549L, HBE1, NCCRP1, VRTN, OR52J3, KCNQ2, ENPP7, CASP14, TG, C1orf210, HBG1, HES1, GPRC5C, EXOC3, OR5I1, IFNAR2, REG1B, EHD1, NXPE2, BMS1, FOXQ1, OR10A3, OR5K2, GRK2, CPXM2, LCE2B, SPMIP7, VHLL, IGF2, COBL, CYP11B2, FAAH, RNF182, TPSAB1, LOXHD1, LY6E, ITLN2, FRMPD2, MED10, TPO, KRTAP26-1, SCML4, SEMA5A, RRP1, ABCG8, NLRP8, TUBA3C, CCL11, DLGAP2, FRG2B, KRTAP5-6, APCS, GFRA1, CCL4, S100P, S100A7A, KCNU1, TSPAN18, SCGB1D1, FLT4, OR5D18, TSBP1, OR8B12, EXO1, WWC1, RCVRN, AJAP1, NKX6-2, LCE1B, IRX1, APLF, CCDC88C, GALNT9, FGD5, MMEL1, SYTL3, RAB25, SMAD2, SHH, PKHD1, NTSR1, KLHL25, LGR6, CCT8L2, ZBTB46, LCE1A, SSR3, LCE2C, ATP6V1B2, CDH11, DDX1, KCNQ3, RHEB, MRPL36, MPPED2, PDSS1, GBX2, POMC, S100A8, MYO7B, FKBP4, MYL7, ZIC5, AGXT2, DOK2, OR10S1, CTTN, PRSS58, DLX6, CST1, ETS1, OR2G2, PDE2A, LCE2A, LCE3E, NTM, GPR35, LCE6A, CST9L, GNA12, ADCYAP1R1, OR2F1, GPR39, TWIST2, GLT1D1, CPAP, OR5A2, TYRO3, DUSP22, ACTR3B, LRRC32, PAX9, MGMT, KEL, C1QB, OR6Y1, HHIPL2, ZNF727, RP1L1, BPIFB2, BBOX1, OR6X1, POU5F1B, SLC7A1, SLC8A3, CABLES2, MGLL, HRCT1, OR6A2, KRTAP6-2, NPY2R, HLA-DPA1, LRRN2, UACA, ALOX5, DPEP1, SPACA3, RNF19B, GRXCR1, IVL, PPIAL4C, ZHX1, RPTN, DNMT3A, CD1E, LEP, SPRR2F, TH, OR51B5, PROKR2, KRT6A, FCRL1, BAMBI, MNX1, CUX2, COL6A5, UPK1B, PRDM1, TGS1, TRIM29, SERPINB7, CAMTA1, ATP2B2, BHLHE23, SLA, KCND3, DCDC2C, TMEM114, OR2A5, WSCD2, CNTN2, STAT3, DIO3, ZNF705B, CHRNA2, MEIS1, KRTAP5-11, CLXN, TSNARE1, PSD4, OR6K2, CACNG3, PPP1R16B, OR5B21, COL16A1, BBS5, SLC45A1, CA5A, SPRR2D, ASB16, C10orf90, STIM2, TMBIM1, DEFB131A, SNX10, BPNT2, SYT13, INHBB, SPRY1, FXYD2, GLYAT, KCNJ1, PWP1, PARP8, OR2M5, ZPBP2, ARC, SEC13, RRP9, SAXO4, LRTM2, TP53TG3, BID, NFKBIL1, HCN2, CLDN18, LDB2, KRT73, AHDC1, MYO1G, CST4, KCNA4, XKR6, ESM1, RFPL4A, TENM4, MRPS22, PDZD2, IDI1, MYH6, COL20A1, SLC2A4RG, IL18RAP, GADD45B, APOBEC1, LCE1D, C7, OR4F6, FZD7, IL5RA, RPL35A, KRT71, HCN1, GATA5, REG1A, KRT74, FYB1, TAF4, NUB1, NTPCR, SPPL2C, DUOX2, SIRPG, GHRHR, ZBTB10, ANO1, FGF3, ARL8B, GLI4, PLXNA4, TBX15, GPC1, OR8B4, KRTAP25-1, FAM20C, ROBO4, TMEM45B, C1QTNF9, C14orf180, HDAC4, RFPL2, SOX14, OR5A1, KRTAP23-1, LRRC4B, CACNA1C, ABAT, CSH1, HBB, SCOC, MYH8, SIRPB1, LSM6, KCNA6, ADARB2, TOLLIP, LONRF2, H2BC11, VAC14, OR4F15, ZBTB38, THSD7B, FERMT3, PGK2, RYR1, LAT, CLEC10A, DMBT1, SERPINA10, SLN, POTEM, PTPN6, CCDC92, MCAT, OR10K2, SNAI2, INS, ENGASE, ECRG4, MUC8, JPH3, POU3F3, CNR1, CCL1, SPRED2, ATP1A1, TRARG1, RNASE11, TMEM235, RCN1, SOX8, USP17L2, CSMD1, CUL1, KRTAP13-1, DSCAM, SLC35F4, FASTKD3, KCNT1, CDH15, TRIM49D1, SLC22A9, LPA, OR1A2, OR2T27, DLK1, CISH, SFSWAP, PRKAR1B, IMP4, CCL13, SLC9A3, COL6A3, CES1, LHFPL3, TOX2, HES5, CEP72, SLC45A4, SNURF, OR5B12, CAMK1G, AKR7A3, ARNT2, S100A7, RAB28, PAX4, ALDH3B2, GLP2R, PLEKHH3, YWHAZ, PLCH2, LONRF1, FCN1, OR11L1, OR6T1, MAP3K5, BANP, GABRG3, OSMR, MYT1L, NPTX2, HEBP2, GDNF, ADGRA1, CELF4, OR51Q1, RNASE3, SOX11, LCE2D, MDFI, NRXN3, TRIM11, COMMD8, SCGB2A2, PLCXD3, LCE1C, LGALS14, ELSPBP1, ARHGAP9, GJA8, LY6H, DAB2, ZNF112, FAR2, NECTIN1, PINX1, GPR158, REG3A, ADAMTS16, ZNF32, MYH1, MOB3A, PTPRCAP, PATE1, UBE3A, NPTX1, P2RX4, MPO, SLIT3, PRSS55, PTP4A3, NDST1, CLDN4, ASB10, GJD3, OR2T11, TNS3, PDCD1, OTX1, PKDCC, ING1, SLC29A4, FRMD4A, SLAMF6, FCGR3A, AP5Z1, NXPH2, KRT14, MYH14, ANP32A, ST8SIA2, USP17L29, ZNF808, CEACAM4, GAB4, GPR78, OR2T6, OR2M3, KCNK9, CHRNA4, TPK1, ST6GAL2, NXPE4, ELFN1, SH3GL3, ALK, DGKA, EDNRB, EBF3, IFFO2, SOX2, APPL2, TAPT1, KRT4, KHDRBS3, SLC22A11, CD1B, PIWIL1, PHETA1, MS4A2, ADAMTS15, PIEZO2, IL16, SEMA6B, TRIM42, OR51B2, CCND1, DHRS3, OR2AG2, FBXO31, CCL18, ACP4, HGFAC, RTP2, SLC6A18, NKX1-1, IL21R, XIRP2, PGLYRP3, OR10H3, RTL1, NAA20, SPIDR, PRELP, CCL8, MATK, OPTC, DAOA, TRIB1, HSPA12B, OR10V1, VWC2, SDK1, FABP9, SCGB1D4, LRMDA, VRK1, TBR1, IL17A, SYNJ2, HDAC9, ELF5, PRAMEF12, LRIT2, UNCX, GAL, MTMR10, BIRC7, GATA2, OR4D2, PLPP4, SYNPR, KLF6, PLK5, RBFOX3, AXIN2, NMRK2, COXFA4, SSTR5, MS4A3, CD1D, CXCR1, CD1A, GPX6, OR52B2, CTDP1, PITRM1, ACTRT2, NALCN, SLC22A31, LMAN1L, MBL2, SLC7A13, CDH17, MGST1, GRM8, CHIT1, INHBA, LRIT1, OR51G1, ZAP70, KRTAP10-8, PLIN4, KRTAP5-9, SERPINF1, KCNN3, ATP6V1H, LAMA1, FOXL1, OR1A1, PRXL2B, EPHB6, LAPTM5, SEMA3C, FN3K, BIN2, ARHGEF7, PLEKHB2, PPP2R2D, ARHGAP30, CLDN15, HAPLN3, ZC3H12A, IRX4, DPF3, LIMCH1, SYBU, IL7, TNN, RGS17, WSB1, TMC6, CPZ, GYPC, CXCL12, BRSK2, ATP8B3, MGAM, LMX1A, ACTL8, OR3A1, PLD1, ABHD11, TMEM132D, GNG13, AADACL3, SPACA7, TNNT3, IRX2, KIF2B, DEFB130A, COL18A1, LCP2, SH3YL1, ELANE, PTCHD4, LRRC38, TMPRSS3, DEFB107A, HTR5A, SIRPD, CTSG, FCN2, FRG1, ZNF334, ACACB, MLPH, SOX1, KLK12, FLG, TOPAZ1, USP29, HADHA, PDE1C, COL5A1, CCL3, TMEM179, MRGBP, VGLL4, UBE2V2, ATPSCKMT, RBPMS, NPIPB11, ZNF705G, KRTAP3-1, OLFM4, CSTA, BCL2L2-PABPN1, AGR3, EFCAB3, ARHGAP24, CLEC4G, ZNF80, ADRA2C, FGF6, INS-IGF2, PRAMEF11, OSR2, LZTS1, PABPC4L, CLEC3A, KRTAP5-7, MMP17, GPR65, SORCS3, FNDC1, PAPOLA, EGFLAM, CCND2, FCHO1, CADPS, ZNF165, OR14A16, FOXA1, SLC22A6, A1CF, GIMAP5, GABRD, OR8K1, FRK, OR4K1, RAB6C, ACAN, COL22A1, SLC12A5, DMKN, MYH13, SLC51B, FCRLB, KCNJ12, OR5W2, ARHGAP27, OR2B11, UXS1, OR51A7, KIF20B, HNRNPCL1, C1QTNF1, BCL7A, CACNA2D3, EMP1, KRT1, C1orf174, DAP, ZNF496, ZNF469, FKBP9, OR10A5, SLC75A1, SUOX, COL11A2, POTED, TSHZ2, FGF23, ATP5MJ, TDRP, ALKAL2, STMN4, SHOX2, GH2, MRGPRX1, ZNF778, MICALL2, OR2C3, OR9A2, OR52A5, DPP6, TACC2, ZC3H18, CADM3, SSTR4, SFMBT2, CBLN1, REG3G, KIRREL1, GLRB, SCP2D1, NDUFA10, SDIM1, SERPINB12, EN2, ANKRD30B, PCK1, ZMAT2, SPATA19
